Paper: PMC8530103
Source: Rummagene, which extracts columns of genes from supplementary tables. Genes are given as human symbols even where the study used another organism, and not in the table's order.

Column: peerj-09-12276-s001.xlsx-diff-gene; peerj-09-12276-s002.xlsx-diff-ZNFs
Caption: BRCA, expression levels of 1,818 human ZNFs protein-coding genes retrieved from the UniProt database (**Table S1**)  1818 ZNFs-related genes  Click here for additional data file
Genes (318): ANAPC11 ANKMY2 APEX2 AR ARAP3 ARFGAP1 ARHGAP29 ARHGEF28 ATF7 BARD1 BCL6 BCL6B BMX BRCA1 BRF2 BSPRY CALCOCO1 CAPN15 CBLC CHD4 CREB5 CXXC5 DBF4 DDX41 DGKQ DMD DNAJA1 DNAJA3 DNAJA4 DNMT1 DNMT3A DNMT3B DTX1 DTX3L E4F1 EBF1 EBF2 EBF3 EGR1 EGR2 EGR3 EIF2S2 ESCO2 ESR1 FBXL19 FBXO40 FBXO43 FBXO5 FGD1 FGD3 FGD4 FGD5 FGD6 FHL1 FHL5 FOXP2 FOXP3 FOXP4 FUS FYCO1 GATA3 GATA5 GATAD2A GLI4 GLIS2 GMIP HELZ2 HGS IKZF3 INSM1 JADE1 JADE3 JAZF1 JMJD1C KDM4B KDM5B KLF10 KLF11 KLF13 KLF14 KLF15 KLF16 KLF2 KLF4 KLF5 KLF6 KLF7 KLF8 KLF9 KMT2A LIG3 LONRF1 MAZ MBNL1 MBNL2 MCM2 MECOM MEX3A MEX3D MGRN1 MID1 MLPH MYCBP2 MYO9A MYRIP MYT1 NEIL3 NEURL1 NR1D2 NR1H3 NR2F1 NR2F6 NR3C1 NR3C2 NR4A1 NR4A2 NR4A3 NR5A2 NSMCE1 NSMCE2 OPTN OSR1 OVOL1 OVOL2 PARP1 PARP12 PATZ1 PCGF2 PCGF5 PDZRN3 PHF10 PIAS4 PJA1 PJA2 PLAGL1 PLEKHF2 PLEKHM3 POLD1 POLR2I POLR2K POLR3K PPARA PPARG PRDM16 PRDM5 PRDM8 PRKCA PRKCD PRKD1 PYGO2 RACGAP1 RARA RARB RASA3 RASGRP1 RBX1 REPIN1 RERE REV3L RNF125 RNF145 RNF150 RNF157 RNF180 RNF181 RNF186 RNF187 RNF208 RNF213 RNF38 RNF39 RNF40 RNFT2 ROCK2 RPS27A RUNX1T1 RXRG SALL4 SAP30 SAP30L SH3RF2 SHARPIN SIAH2 SLC2A4RG SMYD1 SMYD3 SNAI2 SNRPC SOBP SP6 STAC2 SUPT4H1 TANK TCEA3 TCF19 THRA THRB TIPARP TRAF2 TRAF4 TRAF5 TRAF7 TRAFD1 TRAIP TRERF1 TRIM11 TRIM14 TRIM2 TRIM28 TRIM29 TRIM3 TRIM37 TRIM46 TRIM47 TRIM54 TRIM59 TRIM62 TRIM63 TRIM65 TRIM68 TRPS1 TSHZ2 UHRF1 USP39 USP44 USP5 UTRN VAV2 VAV3 WBP4 WRNIP1 WT1 ZBED2 ZBED3 ZBTB12 ZBTB16 ZBTB38 ZBTB4 ZBTB41 ZBTB42 ZBTB44 ZBTB47 ZBTB7B ZC3H12B ZC3H12C ZC3H3 ZCCHC24 ZDBF2 ZEB2 ZFAND5 ZFHX4 ZFP36 ZFP36L1 ZFP36L2 ZFP42 ZFTRAF1 ZFYVE9 ZHX3 ZIC2 ZMIZ2 ZMYND10 ZMYND19 ZMYND8 ZNF106 ZNF132 ZNF154 ZNF205 ZNF213 ZNF217 ZNF219 ZNF239 ZNF25 ZNF28 ZNF281 ZNF296 ZNF334 ZNF354C ZNF366 ZNF367 ZNF385A ZNF391 ZNF395 ZNF423 ZNF428 ZNF444 ZNF462 ZNF467 ZNF469 ZNF471 ZNF48 ZNF497 ZNF502 ZNF517 ZNF521 ZNF552 ZNF559 ZNF579 ZNF581 ZNF587 ZNF587B ZNF598 ZNF608 ZNF623 ZNF660 ZNF662 ZNF668 ZNF672 ZNF677 ZNF687 ZNF688 ZNF692 ZNF703 ZNF787 ZNF92 ZNHIT2 ZNRF2 ZSCAN16 ZSWIM4

Column: peerj-09-12276-s003.xlsx-tcgaUniCox-ZNFs
Caption: ZNFs-related genes were obtained, from 320 potential candidates (Fig. 2A, all P < 0.05; **Table S3**)  Unicox results of differential ZNFs-related genes  Click here for additional data file
Genes (28): DTX1 FGD5 FHL5 GMIP IKZF3 KLF2 MECOM NR1H3 NSMCE2 OVOL1 PARP12 PCGF5 POLR2K RACGAP1 RNF186 SHARPIN SIAH2 TANK WT1 ZBED2 ZBED3 ZMYND10 ZNF219 ZNF239 ZNF28 ZNF517 ZNF623 ZNF688
